Paper: PMC11307690 (part 2 of 2)
Gene lists read by software from the paper's tables and supplementary files (Rummagene). Names were converted to human gene symbols, whatever the organism studied; row order is not kept.

Column: mmc1.xlsx-Table_S4B-Unnamed_1; mmc1.xlsx-Table_S5B-Unnamed_1
Genes (329): RCAN3 NPC2 SORT1 MT1X FLRT3 SLC35E4 PAPLN IQSEC2 KRT20 SHANK1 LRRN2 MBOAT2 PCSK5 MT2A IGFL2 ARVCF ABHD6 SHC2 GATA6 IGSF9B MPZL2 CXADR TMSB4X GAS6 DNAJB2 IL17RD GLIPR1 SOX4 GPR173 PROCR MFSD6 TNFRSF12A FLG RAB6B LTBP2 GLIS3 ZDHHC2 LTBP4 MAP2 GPR161 PCDHGC3 RPS6KA2 CERCAM MT1G JUN LIMD2 DNER RUNX2 FBXL2 AMOT DBNDD1 PAM PCDHGA9 CACNA1S TAGLN3 SLC4A11 TGFA CAPS RCOR2 PCDHB11 ANXA6 RHOQ STING1 TMEM255A CCDC9B COL6A1 ABHD2 AHNAK SYNGR3 RASSF4 STMN3 WNT9A GALNT5 CD9 PDLIM4 ADAMTS15 RIMKLA BMF TBC1D9 MEX3B AHRR PLK2 ZDHHC22 CTXN1 HSPG2 BMP7 PIK3R3 SHH TUBB3 DLG3 PNMA2 INHBB CRIP2 HAPLN3 CMKLR2 FGF20 SMURF2 LTBP1 MPP2 SBK1 HEG1 ZNF608 EBF4 ANTXR2 ADAMTSL2 SUGCT SEMA4F MFAP2 CITED2 ANGPTL2 ADAMTS7 OSR2 PLCB1 MT1F DUSP6 ACTN1 BAMBI CMTM3 RHOB ANK1 KRT19 SLC29A4 MICAL1 AQP1 NKD2 NUDT4 EGR1 KLF6 IFIT1 TRIB1 CHRNA3 PRRT4 CCDC148 TANC2 CLIP3 TMEM265 ASAP3 SCARA3 CDH2 ADORA1 ANXA3 MYO5A MEIS3 MAPK8IP2 PTPN21 LOXL2 PDLIM1 KIRREL1 PCDHB15 DUSP8 EEPD1 CALHM1 IGSF9 C12orf75 TIMP2 SH3RF1 CLSTN2 LRP12 GJB4 ZNF185 CDK5R1 PCDHB7 ESM1 CAPN5 KLK5 NPTXR TINAGL1 REEP2 WNT6 DACT1 AHNAK2 MYL9 DNAJC18 PAK1 TGFB2 SERINC2 PCDHB10 PIK3IP1 AMOTL2 GOLM1 PCDHGB2 FZD6 NTN4 CRISPLD2 OSBP2 TMEM158 BCAM ATP2A3 GSN RGCC VWA5B2 LRRC75A CAMK1D DTNA KRT80 PDGFB B3GNT7 CIMAP3 SKIDA1 AMIGO2 FN1 APLP1 MRAS TP53INP1 TMEFF1 ABCC4 OLFML2A SLFN12 GLB1L2 ABTB2 PCDHB2 TMCC2 FOXC2 HMGCS2 MGAT5 FLNA TUBB6 ADAMTS14 EMID1 PPL CYP2S1 SGPP1 TMEM132A ETNK2 WNT10A CPNE2 TUBA1A ATXN1 SULF2 KCNN1 EFR3B RTN2 PTPN14 PCDHB14 GJB3 FAM171A2 TMEM63C LRATD1 ADGRB2 PCDHB6 UGT8 TNNT1 SPON2 SERPINE2 MEX3A KRTAP2-3 REEP1 RIMS3 VCL GJA3 UNC5B CCDC74A CLIC5 EMP3 TUBB2A SEPTIN5 TIMP3 GPR162 NKAIN1 ACTA2 MFGE8 CD8B SRPX2 KLF9 SPARC ISM1 SEMA7A TLE1 PHLDA3 PDGFA PDLIM7 MAP1B ZNF423 FAM13B EPPK1 PCDHA4 VPS37D ECM1 CACNB3 ORAI2 KCNH3 IMPDH1 TPBG DPYSL2 NACAD CHST3 RGL1 NGFR STK32B EFNB3 LRRC49 TPM1 PMAIP1 TPPP3 SDK2 NDRG4 GLCCI1 HDAC5 MAPK8IP1 KRTAP3-1 FILIP1L FAM110B COL18A1 TNFRSF21 ZCCHC12 CDKN1C WNT11 YPEL1 SLC34A2 SHROOM3 LFNG FLVCR2 ST8SIA2 VIM GLI2 FOXO6 SALL2 IGLON5 CREB5 TMEM59L PHLDB1 SCRN1 MMP24 PCDHB8 PLAT THBS1 NAP1L3 SYT11 TRIM29

Column: mmc1.xlsx-Table_S4B-Unnamed_2
Genes (38): CAPN5 TP53INP1 MT1G ANXA3 NTN4 CYP2S1 LIMD2 JUN IFIT1 WNT11 TRIB1 TINAGL1 IGLON5 NGFR COL18A1 CD9 AMOTL2 GJB3 ADAMTSL2 VPS37D ARVCF SHH KRT19 ECM1 RGL1 CDH2 HMGCS2 GPR162 IGSF9 CXADR NUDT4 YPEL1 SDK2 ETNK2 TMEM63C RHOB EBF4 SKIDA1

Column: mmc1.xlsx-Table_S5A-Supplementary_Table_5A_Genes_modulated_by_BLU0588_versus_DMSO; mmc1.xlsx-Table_S6A-Unnamed_1
Genes (318): PTPRN CPLX1 GADD45B LRP8 LGALS3 GGH FOXC1 CA12 RGCC MAFK ENTPD8 PTPRM BMP2 PIM3 TP53INP2 B3GALT1 AKR1C2 RAB3B CPEB4 GJA1 MAMLD1 ONECUT2 FST BRD4 EVA1C ANXA1 LYPD3 PGC IGFBP1 HGD SCARA5 BPIFA1 TLCD2 TFPI APOA5 CD55 CXCL5 HMOX1 HES4 IRX3 NTRK2 PDE10A ADSS1 SQSTM1 UGT1A3 PLPP1 SPATA17 ENO3 NPR3 ITGB8 TSNAX C11orf96 CASP9 RBFOX3 PTPRB PGM2L1 FSTL4 TESC FMO5 SLC5A6 ITM2A DNAJC12 RHOF SLC2A9 PPP2R1B SLC16A6 PSG5 PLAC8 HEPACAM PBK RHOBTB1 LARGE1 C11orf86 CH25H FAM167A AKR1C1 KRT86 SLC6A12 KRT81 ANGPTL3 SIK1 GBP4 ANGPTL4 S1PR1 ACKR3 OSBP2 SLC5A7 DUXA PTGS2 SDCBP2 CDHR5 FGA PITX1 HYAL1 IRS2 CA2 MSLN DGKD KCNMB4 G6PC1 PSTPIP2 PBX1 CPS1 FOXL1 SIAH2 ADAM12 PLOD2 MN1 PDK4 ATF3 MUC13 PRICKLE2 PAH PDE7B BCAS1 TBX4 NR4A3 CXCL12 PABPC1L2A RAB27B ADAMTS12 SCN1B OXGR1 ISG20 IGFBP3 SLC11A1 TFCP2L1 PPARGC1A C1QTNF6 SRXN1 S100P SPP1 FABP5 FAS ODC1 KCNK3 FA2H KHK CPA4 CNKSR3 CKB ZBED2 SLC2A1 CYP24A1 GABRQ DDIT3 NEFL RIMKLB PCP4 MYOM2 CD247 WNT11 GPRIN3 SYT12 PLA2G4F RAB10 PTPN5 DUSP1 APOB CYSLTR1 GCH1 KRT7 FMNL1 KRT17 IL10RA PLA2G4A CST7 CRABP1 RASSF9 PDZRN3 FXYD2 CLU STC1 KCNJ15 LRRK1 TGFBR3L PSG6 KRT83 SLC22A11 TBX3 SPANXA1 INSL4 RBP4 PDE3A AVPI1 CHCHD10 GABRP PER2 CRYAB SEMA3F CSGALNACT1 HOPX PPP1R3G PC HPD MFAP5 ALDH1L1 GOLGA6D TNFSF11 RND1 SLC13A3 CMIP CYP2C18 OAT EPAS1 SPATA31A1 DAB2 RASAL1 NR4A1 CCDC68 GRIP2 RPL17-C18orf32 HYAL3 HEY1 DNAJC15 SCUBE1 DCLK1 P4HA3 MID1 MAPK4 TCF7L1 B4GALT1 BASP1 SMAD2 GALNTL6 ASPG HRH2 SPATA31A6 ALOX15B VGF CPB2 SMIM9 SCNN1B ANXA10 USP28 CREG1 BMP6 PREB GK URB1 AKAP12 PRKD3 C10orf90 APOA4 CST2 LATS2 SPATA31A7 GDF7 NOTCH3 FERMT1 HSPB8 ATP1B1 PTP4A1 ABCA1 ID4 DNM3 KLB NTS MPP1 PDE4B F2RL2 PCK1 SPANXD KCNE3 NUGGC FXYD4 SLC4A4 ITPRIP GPT KCNJ16 KYNU EFCAB12 CABYR IRX6 DGKI C4B HHIPL2 GALNT8 ROPN1L NR4A2 MYO1E ADH4 SLC16A11 C3orf80 UGT2B15 AKR1B15 PAG1 KCNU1 PEX11A UGT1A1 TTPA UGT2B17 DDIT4 FSTL3 GCLC DIO2 RASD1 ZFP36 CHST8 UGT2A3 LRRC32 PELI2 BAG1 CPLX2 HHAT CBR3 SGK1 ITIH4 ARG2 KRT16 UGT1A4 PLIN1 NALF1 BHLHE40 VSIG1 MESP1 INHA CST1

Column: mmc1.xlsx-Table_S5A-Unnamed_2; mmc1.xlsx-Table_S7A-Unnamed_1
Genes (86): FMO5 TGFBR3L DNAJC12 GK ADH4 FSTL4 LYPD3 BASP1 SLC13A3 KCNU1 PDE7B CYP2C18 MPP1 PER2 PCK1 CPLX2 FERMT1 KRT86 CDHR5 PPARGC1A KCNE3 SCARA5 ID4 UGT2B17 PDK4 TNFSF11 HPD CA2 UGT1A4 BRD4 UGT2A3 CD55 PBK PAH SMIM9 RBFOX3 KYNU NR4A1 ATP1B1 GPT SIK1 S100P C11orf86 PDE4B ROPN1L AVPI1 PC CPB2 TCF7L1 TESC CPS1 SLC22A11 PEX11A PGC ALDH1L1 PLA2G4A KHK DDIT4 RND1 HYAL1 HEPACAM SLC16A11 APOB MUC13 SRXN1 CABYR GGH PTGS2 EVA1C RHOBTB1 AKR1B15 ZFP36 EPAS1 DUSP1 CYP24A1 SDCBP2 GPRIN3 PREB SLC5A6 GDF7 G6PC1 AKR1C1 UGT1A3 TTPA PDE3A HMOX1

Column: mmc1.xlsx-Table_S5B-Supplementary_Table_5B_Genes_modulated_by_BLU0588_versus_DMSO; mmc1.xlsx-Table_S6B-Unnamed_1
Genes (490): ASAP3 AADAC ZDHHC14 SHH SLC35F2 FHOD3 GALNT14 CCDC80 IL17RD FBLN1 OTC FN1 ZNF618 CLIC5 ADGRF1 C1QTNF5 MAL2 AKNA MMP3 MT1X CTSV CYP2S1 FER1L6 CGNL1 CHN2 CPNE2 BGN NOS3 HSPG2 EMID1 MAPK8IP1 ARAP3 HEPHL1 MEIS3 ARHGAP8 SEZ6L ZSWIM5 PENK SMIM10 CDH22 PLA2G2A PIK3IP1 LAMC2 CABLES1 IGSF9 SFRP5 PDLIM4 TPM1 NTSR1 FIBCD1 TWSG1 CEACAM5 TM4SF4 COL17A1 MERTK NT5E GPD1L CLDN3 LIMD2 GLB1L2 DOCK11 TMEM98 WLS VIPR1 FLI1 NREP FGF20 SEMA4F KRT5 CLDN5 MFGE8 SMPD1 RASGRF1 SNED1 KRT6B STEAP3 EFNB3 TUBB2B TGFBI TNC NGFR CERS6 KREMEN2 TP53INP1 SLC2A10 STXBP6 DBH IL15RA SEMA5B PROM2 CLDN10 TPBGL DNAH2 RIMKLA CCDC198 CRIP2 TRIB2 DHRS9 VWA5B2 C1QL1 F5 SCD5 CCM2L SLCO3A1 CHRNA3 SORT1 COL6A3 LRRC2 CLEC11A PCSK9 GPR155 MGAT3 TGFB1I1 BMF SULF2 PARM1 RGL1 PTN MUCL1 LEF1 PRSS8 SSTR2 FAIM2 ARFGEF3 ARNT2 PDP1 GALNT5 SLC41A2 JPH2 SLC9A2 PPL AMOT TXNIP GAS6 PCDHGC3 KLHL29 BPIFB1 PDLIM1 HOXC5 EHD3 PCDHB5 CAPN6 ARL4C SERPINE2 PHGDH C1orf115 MYO1D ENTPD3 LARP6 SH2D4A NACAD VPS37D F2R CUBN CHST7 SERPINI1 SLC2A6 ADAMTSL2 PIK3AP1 STING1 COMP LY6G6C SEMA6B HABP2 LARGE2 AP3M2 SBK1 BMP7 LRRN4 SETBP1 ZNF608 CYP1A1 COL13A1 SRD5A2 DCBLD2 CA4 SCUBE2 ADGRF5 STK32B MMP11 UBASH3B MYO6 SLC16A2 EVC CMTM3 SLC4A11 EPHA10 LCK RAB36 KLK10 CYTH3 MRAP2 LIX1 COCH KLK5 APOH PCDHB15 CACNA2D2 LIPC PPP1R1B SCARF2 OSBPL6 IGFBPL1 LIMA1 PPM1H B3GALNT1 SPRR1A OTOG AMIGO2 TNXB LYZ EPB41L2 SLC9A4 UPK3B MEX3A HES6 KCNA2 ITGA10 PLCB1 PAQR8 GPRC5B SPOCK1 EGR1 CD59 THBS3 MAGEA8 CYP39A1 CCNJL CCDC9B KRT74 DPYSL2 TCEA3 NKD2 DNAAF3 CTSH CALHM2 PCDHA6 WNT16 TPPP OLFML3 RCOR2 MAP7D2 CA11 PLTP PLAU MDFI KCNIP3 ELAPOR2 PTPRN2 PMAIP1 DLX2 SLC2A12 CRABP2 FMOD CERCAM P2RX4 UPK2 ANO1 CARD11 SLC14A1 CRIPTO KREMEN1 ITGA3 SMIM24 HSPA2 IL1RN PKN1 LRRC75A ENHO AQP3 MCUB CDH3 DKK1 CD302 EBF4 PKDCC CYP27A1 GATM PHC1 IMPDH1 MRC2 MUC1 GPR173 RASSF3 PXK SLC34A2 MAP3K8 FILIP1L MGAT5 NLRP7 CSRNP3 KRT13 LINGO1 MYH7B CTSE CD70 DUSP6 QSOX1 SLC16A12 VSIG10L ANK1 FAM174B ECM1 GPR161 MMP7 HES1 IGDCC3 EPHA1 KRT75 EPHB3 FZD10 DACT1 VWA2 NUP210 PDGFB SRRM3 NIN WNT6 TMEM178B EPPK1 ARMCX2 CST6 APOD PRRT4 NXPH3 SHROOM3 RAC2 CHGB MATN3 ALOX5 MAOB CD8B AHRR TIMP2 SYNPR FBN2 SOD3 LOXL4 DPP6 ANGPTL2 TMEM125 FXYD5 STBD1 B3GNT7 STRA6 TNS4 LIPH ZNF22 MGAM2 YPEL1 PTPRE EFEMP2 PLXNC1 APBB1 TUBA1A AGT EPHA7 FRMPD1 LIPG PROCR ST6GAL2 VSTM2L HAPLN3 PCNX2 N4BP2 SALL2 ABTB1 FAM169A DKK4 KRT20 TRPM8 CRACDL CACNB3 EPS8L1 FGL2 GNAL CYP1B1 NRGN NEURL1B MMP12 TTC39B TENT5C CIB2 LY6E SCRN1 TM4SF18 ITGA1 CPVL FRAS1 HPSE PAM TSPAN9 COL26A1 EMP1 MLXIPL CMKLR1 SPNS2 ZNF423 PCDHB16 SPAG1 SEMA3C DIO1 SARDH FOXJ1 SV2A REEP2 MGLL CHST3 GDPD5 PCDHB8 SPTSSB ATP2C2 COL5A1 CACNA1S C5 MEGF6 ANKRD1 NID1 FLRT3 FZD2 SYNE3 WFDC2 SBSPON CAPN5 PYGL PTPRG ADGRF4 PTGS1 CHRNA5 TMEM132E ZDHHC2 AFAP1L2 FMR1NB FLNC DISC1 TRABD2B FUT1 PDCD1 VSIG2 HS3ST4 SLC29A1 OLFML2A BCAM SRARP THSD1 CLIP3 PNMT KCNH3 APOBEC3B GJB4 PCDHB2 ABHD12B VASH1 MYL9 CLGN SLC2A3 RTN4RL2 KCNK9 KRT71 MMP2 CYBRD1 SOBP MMD LYPD6B ZAP70 ADAMTS9 ARSJ CXCL14 ANOS1 MACC1 CTHRC1 RASSF4 TMEM35A PNMA2 CEACAM6 BMERB1 XG SYT11 EEPD1 ELFN2 GSN ASTN1 DNAJC18 TBC1D4 PTPN14 TNNT1 SCARA3 ORAI2 RSPO4 KIRREL1

Column: mmc1.xlsx-Table_S5B-Unnamed_2; mmc1.xlsx-Table_S7B-Unnamed_1
Genes (118): DUSP6 SEMA4F RGL1 EGR1 FILIP1L KIRREL1 MAPK8IP1 SBK1 KRT20 CLIP3 EMID1 B3GNT7 ECM1 RCOR2 SLC34A2 CLIC5 MT1X BCAM NGFR EBF4 SALL2 RIMKLA KLK5 ADAMTSL2 NKD2 PRRT4 SCARA3 GAS6 CACNB3 PAM CHRNA3 LIMD2 ZNF423 TUBA1A PCDHB8 HAPLN3 TNNT1 MGAT5 PDGFB MYL9 CD8B CERCAM CRIP2 LRRC75A RASSF4 BMP7 GPR161 PROCR SULF2 BMF ASAP3 FGF20 GLB1L2 SHROOM3 PNMA2 FLRT3 SERPINE2 KCNH3 AMIGO2 ANGPTL2 CMTM3 PLCB1 EFNB3 PCDHB2 PCDHB15 YPEL1 CYP2S1 NACAD AMOT PDLIM1 MFGE8 OLFML2A CHST3 ZNF608 SHH VWA5B2 STK32B WNT6 IMPDH1 GJB4 MEX3A IL17RD GALNT5 MEIS3 REEP2 CAPN5 ORAI2 CPNE2 DPYSL2 EPPK1 CCDC9B HSPG2 STING1 PMAIP1 TP53INP1 SCRN1 DNAJC18 DACT1 TIMP2 ZDHHC2 ANK1 FN1 PIK3IP1 SLC4A11 SYT11 GPR173 SORT1 GSN IGSF9 PTPN14 PCDHGC3 VPS37D AHRR EEPD1 PDLIM4 PPL CACNA1S TPM1

Column: mmc1.xlsx-Table_S6A-Unnamed_2
Genes (88): IRX3 CHST8 DIO2 LRP8 KRT86 PBK SDCBP2 ARG2 SLC5A6 MID1 C10orf90 NR4A2 KRT7 CABYR RAB3B PITX1 OAT RASD1 HES4 S100P SEMA3F ISG20 NTS FOXC1 FOXL1 ATP1B1 AKAP12 SLC2A1 FAM167A GALNTL6 FA2H PTPN5 CPS1 MAFK BMP6 MYO1E MUC13 DAB2 PPARGC1A RASSF9 PTPRM CKB CA12 CPLX2 GK EVA1C TESC HHIPL2 SLC22A11 DNM3 URB1 FSTL4 HOPX CPLX1 AKR1B15 RGCC ADSS1 VSIG1 ACKR3 KYNU MN1 KCNU1 SPATA17 TLCD2 EFCAB12 PDE10A HPD PBX1 CSGALNACT1 GPRIN3 RHOBTB1 GABRQ SLC16A11 PDE3A DDIT4 FST DGKI RHOF NALF1 INSL4 SMAD2 STC1 NOTCH3 PDE4B LGALS3 PPP1R3G KRT81 ADAM12

Column: mmc1.xlsx-Table_S6B-Unnamed_2
Genes (86): CGNL1 RGL1 SOBP SEZ6L TMEM125 QSOX1 CD302 PIK3AP1 TCEA3 CYP39A1 GATM TP53INP1 LY6E CABLES1 TRABD2B LRRN4 HABP2 TXNIP CLDN10 P2RX4 EPHA1 NREP SFRP5 SLC16A2 SLC2A12 PCSK9 CAPN5 VIPR1 DIO1 LIPC AADAC LIMD2 TENT5C SSTR2 ASTN1 VPS37D FAM169A CXCL14 DBH CEACAM6 NGFR FRAS1 IGSF9 OTC GALNT14 ECM1 CLDN3 SH2D4A OLFML3 ANO1 SLC16A12 TSPAN9 HS3ST4 C1orf115 CHST7 LIPG CYP27A1 MAOB RTN4RL2 PHGDH NT5E CYP1A1 YPEL1 APOH EBF4 EHD3 MYH7B PTN MMP7 PTPRN2 TRPM8 EPHA7 OSBPL6 ENHO FGL2 FHOD3 SHH STEAP3 CHN2 PYGL SARDH PRSS8 IL1RN CYP2S1 ADAMTSL2 CACNA2D2

Column: mmc1.xlsx-Table_S7A-Unnamed_2
Genes (26): S100P EVA1C KRT86 GPRIN3 GK KYNU FSTL4 ATP1B1 MUC13 SLC16A11 HPD TESC AKR1B15 SDCBP2 PDE3A KCNU1 PDE4B CPS1 CABYR DDIT4 SLC22A11 CPLX2 PPARGC1A RHOBTB1 SLC5A6 PBK

Column: mmc1.xlsx-Table_S7B-Unnamed_2
Genes (13): CAPN5 ECM1 NGFR VPS37D ADAMTSL2 SHH RGL1 YPEL1 CYP2S1 IGSF9 LIMD2 EBF4 TP53INP1
